Paper: PMC10179260
Source: Rummagene, which extracts columns of genes from supplementary tables. Genes are given as human symbols even where the study used another organism, and not in the table's order.

Column: ijms-24-08196.nxml--Cross
Caption: C1, C2, C6, and C8 crosses; and C3, C4, C7, and C8 crosses, respectively (**Table 2**)  Coordinated expression of TaCKX GFMs and NAC2 genes in 7 DAP spikes and seedling roots of the paternal parent (P) of four reciprocal crossesC1C2C3C4C5C6C7C8
Genes (6): C2, C6, C7, C4A, C3, C5
